Paper: PMC9036134 (part 28 of 32)
Gene lists read by software from the paper's tables and supplementary files (Rummagene). Names were converted to human gene symbols, whatever the organism studied; row order is not kept.

Column: mmc7.xlsx-TableS6-Unnamed_254
Caption: We performed MEGENA on the transcriptomic data corresponding to each sex (Tables S5 and **S6**)  Table S6. Male ferrets: MEGENA network module composition, related to Figure 4
Genes (10): AARSD1, AKIP1, ARNT, CBL, CYP7A1, MLX, NME6, PDZD11, UBE4A, WASF2

Column: mmc7.xlsx-TableS6-Unnamed_255
Caption: We performed MEGENA on the transcriptomic data corresponding to each sex (Tables S5 and **S6**)  Table S6. Male ferrets: MEGENA network module composition, related to Figure 4
Genes (78): AASDHPPT, AATF, ABT1, ACP5, ANXA6, AVL9, CCT4, CHCHD6, DCTN3, DMAC1, DNAJC21, DYNC1LI2, EEF1B2, EEF1G, EIF3D, EIF4A3, ELOA, GDPGP1, HDDC3, HDHD3, HNRNPA0, HSPA4, IGBP1, ILF2, IRAK2, IRF2BP1, ISOC1, KLC3, LSM4, MBD5, METAP1, MOB2, MRPL45, MRPS28, NARS2, NDUFC1, NOP53, NPM3, NUDC, NXT1, PAQR8, PARK7, PCK2, PDCD5, PHB2, PKNOX1, PPP1R8, PTRH2, RARRES1, RPL10A, RPL13A, RPL15, RPL23, RPL26, RPL3, RPL32, RPS16, RPS18, RPS3, RWDD2B, SERGEF, SMARCB1, SMIM26, SNRPN, SRARP, SSBP1, SUPT3H, SURF1, TBCCD1, TOMM7, TRMT112, TSR2, TSR3, VMA12, XRCC2, ZNF653, ZNF71, ZNHIT3

Column: mmc7.xlsx-TableS6-Unnamed_256
Caption: We performed MEGENA on the transcriptomic data corresponding to each sex (Tables S5 and **S6**)  Table S6. Male ferrets: MEGENA network module composition, related to Figure 4
Genes (77): ABTB1, ACKR5, ACTG1, ADI1, AKAP6, ARHGAP25, ARSL, ATP2C2, BCAM, CASR, CBLC, CCN2, CD151, CD36, CD55, CD9, CDC42BPB, CES2, CFL1, CLEC9A, COL4A2, COXFA4, CPT1A, CST3, CUX1, DRD2, ENG, EXOC2, F2RL3, FAT1, FBXO6, FHL1, GCHFR, GJA5, GM2A, GP1BA, GP1BB, GPD1L, GPRC5B, GRID2IP, HAPLN1, HK1, IQCK, LRRC8B, MAD2L2, METTL8, MGST3, NFYA, NIBAN2, NPAS4, NR1D1, NT5C3B, NUDT7, PDGFD, PDK4, PKP2, PLA2G5, PPBP, PPM1E, PTGIR, PTGR1, RILPL2, RTRAF, S100A6, SDF4, SERPINH1, SH3KBP1, SLC25A20, SLCO2A1, SLITRK6, SOD3, SORT1, ST6GALNAC6, STYK1, TMEM11, TMEM218, TREML1

Column: mmc7.xlsx-TableS6-Unnamed_257
Caption: We performed MEGENA on the transcriptomic data corresponding to each sex (Tables S5 and **S6**)  Table S6. Male ferrets: MEGENA network module composition, related to Figure 4
Genes (12): ART4, BEND7, C1orf21, CLEC1B, MOB3C, NECTIN2, PECAM1, PTP4A2, SERINC1, SRC, STX2, TRAF3

Column: mmc7.xlsx-TableS6-Unnamed_258
Caption: We performed MEGENA on the transcriptomic data corresponding to each sex (Tables S5 and **S6**)  Table S6. Male ferrets: MEGENA network module composition, related to Figure 4
Genes (70): AKAP12, ANKRD33B, ARHGAP18, ARHGEF12, ARHGEF28, BNIP1, CALD1, CCDC121, CCDC158, CDC42BPA, CDK18, CGNL1, CHCHD10, CRACD, DSTN, EBPL, ECM1, EGF, ERBB4, ETNK2, ETV5, FBLN1, FBN1, FMN1, GUCY1A1, IRAG1, ITGA6, KCNAB1, KCNJ5, KRT78, LIMA1, LIMS1, LRRFIP2, MAPK6, MICU3, MPDZ, MPL, MTFR1, MTMR10, NCK2, NCKAP1, NHERF4, NKD1, P2RY12, PCDH9, PDE5A, PDHX, PHLDB2, PPP1R14A, RAB27B, RGS18, RGS6, RORB, SEC14L5, SLC22A16, SLC22A23, SLC30A9, SPIRE1, STON2, STX18, SUSD1, TACC1, TIMP3, TMEM40, TRPM1, UBE3C, VCL, VPREB3, ZDHHC2, ZNF512

Column: mmc7.xlsx-TableS6-Unnamed_259
Caption: We performed MEGENA on the transcriptomic data corresponding to each sex (Tables S5 and **S6**)  Table S6. Male ferrets: MEGENA network module composition, related to Figure 4
Genes (14): ACER2, CDS1, CDS2, HS3ST1, IGF1, LHFPL2, LPAR1, MOB1A, MTHFD2L, MTSS1, OXR1, RGL1, RUFY2, SH3D19

Column: mmc7.xlsx-TableS6-Unnamed_260
Caption: We performed MEGENA on the transcriptomic data corresponding to each sex (Tables S5 and **S6**)  Table S6. Male ferrets: MEGENA network module composition, related to Figure 4
Genes (148): AACS, ABCC4, ABCD1, ACP6, ADPRM, ANKRD16, APOBR, ARFRP1, ARHGEF2, ARL11, ARMC10, ATP6V0E2, ATPAF1, BDH2, BIRC3, BYSL, C5orf63, CABLES1, CAMLG, CCND3, CCNY, CDC37, CDKN1A, CRLS1, CSRNP1, CTSB, DENND4B, DHX38, DHX40, DHX9, DOCK8, DZIP3, ECD, EOGT, FADD, FAM131A, FAN1, FAS, FBRS, FCER1G, FKBP15, FLOT1, GAB2, GCA, GDPD1, GMEB2, GOLPH3L, HLX, HSD17B1, IER2, IFNLR1, IFT54, IGFBP7, IL17RB, IMMT, INTS10, INTS14, IP6K1, IQCC, IQGAP2, JUNB, KDSR, KEAP1, KLHL25, KXD1, LAMP1, LAT2, LCP2, LETMD1, LPXN, MAEA, MAFF, MAPRE3, MARCKSL1, MISO1, MRPS9, MYH11, NAGLU, NAMPT, NCF1, NDE1, NPHP1, NPRL3, NUP54, OCIAD2, ORC3, ORC5, OSCP1, PCBP1, PCOLCE2, PDZD2, PHF21A, PLA2G12A, PLEKHO1, PNRC1, POGLUT2, PPP1R7, PRIM2, PRKCD, PRMT9, PTK2B, PWWP2B, RAB23, RAB28, RAB5C, RAC2, RAD51D, RASSF5, RBPMS, RELA, RINL, RNF125, SAXO6, SCARB1, SCNN1A, SEMA7A, SEPTIN8, SH3BP2, SHC1, SLC35D1, SLC35F6, SMPD3, SPHK2, SPSB1, STRIP1, STX11, SVEP1, TBC1D13, THYN1, TIRAP, TMEM38B, TNFAIP2, TNFRSF14, TNFRSF1A, TRIM37, TUBB6, TVP23A, UNC93B1, USP35, USP5, VPS26C, WDR45B, WSCD2, YY1, ZC3H12A, ZFP36, ZNF613, ZNF710

Column: mmc7.xlsx-TableS6-Unnamed_261
Caption: We performed MEGENA on the transcriptomic data corresponding to each sex (Tables S5 and **S6**)  Table S6. Male ferrets: MEGENA network module composition, related to Figure 4
Genes (20): AZGP1, CD27, CD3D, FRMD6, FUT8, HMGN1, ITM2A, LYSMD4, MAGED2, NUDT2, PIANP, PLEKHA1, PNMA8A, POP5, STAMBPL1, TMEM120B, VWA5B2, ZDHHC7, ZNF449, ZNF667

Column: mmc7.xlsx-TableS6-Unnamed_262
Caption: We performed MEGENA on the transcriptomic data corresponding to each sex (Tables S5 and **S6**)  Table S6. Male ferrets: MEGENA network module composition, related to Figure 4
Genes (52): ADCK5, ADGRB1, BAIAP3, BNIP2, CACNB3, CD99L2, CHD3, DBP, DCAKD, DFFA, DYNLL2, EEIG1, EFNB1, FBXL6, FLT3LG, GNB1L, GNPTG, GTPBP3, HSD17B4, JMJD4, KBTBD6, NALF2, NOXO1, NUP88, PAQR6, PCED1B, PDIA3, PRSS22, PRXL2B, PVRIG, RANGAP1, RCC1L, RPP25, RPUSD3, SLC25A23, SLC39A14, SNCB, STKLD1, TAF5L, TBC1D10B, TCEA3, TLE5, TMEM204, TNFRSF25, TRIM46, TRIP12, TXNDC12, UBL7, WASHC5, XYLT2, ZFYVE19, ZFYVE28

Column: mmc7.xlsx-TableS6-Unnamed_263
Caption: We performed MEGENA on the transcriptomic data corresponding to each sex (Tables S5 and **S6**)  Table S6. Male ferrets: MEGENA network module composition, related to Figure 4
Genes (11): ALG14, CAPS2, CHD5, GFOD2, MRAS, NDST3, PLOD1, SH3TC1, SMG6, TNS3, TRPM4

Column: mmc7.xlsx-TableS6-Unnamed_264
Caption: We performed MEGENA on the transcriptomic data corresponding to each sex (Tables S5 and **S6**)  Table S6. Male ferrets: MEGENA network module composition, related to Figure 4
Genes (133): ACACB, ACTR1A, ANKAR, ANKRD65, AP1B1, ARHGAP17, ARPC5L, ARPP21, ARSI, ASB13, ATP2B3, B3GNT7, BCAS4, BCL7A, BCO2, BEGAIN, BEND5, BLK, C14orf93, CBX2, CCM2L, CCR6, CD19, CD22, CD40, CD72, CD74, CD79A, CD79B, CIITA, CLEC17A, COL6A3, CTDSPL, CTSH, CXCR5, DHX32, DKK1, DNASE1, DUT, EAF2, ELL3, ENPP6, EPO, ERCC2, FAM167A, FAM3A, FAM53A, FBLN5, FCRL1, GAB1, GALK1, GLIPR1L2, GPC2, GPN2, GRB7, HDDC2, HEYL, HIP1R, HLA-DMA, HLA-DOB, HLA-DRA, HVCN1, ICA1, IDNK, IFITM5, IL21R, JADE3, KIF12, LSR, MAB21L1, MAGEH1, MAPK8IP2, MKS1, MON1A, MPPED2, MRPL34, MYB, NAGA, NAPSA, NKPD1, NOPCHAP1, NOXA1, NR2F6, NXPH3, OGG1, PAK4, PAX5, PBXIP1, PCGF2, PEA15, PLD4, PORCN, POU2AF1, PPARA, PROX1, PXDN, PYM1, RAG1, RAG2, RASD1, RNF215, RPH3A, RRP8, SELENBP1, SELENOW, SFRP5, SH2D6, SH3BP5, SHD, SHMT2, SLC15A2, SLX4, SPATA24, ST14, SWAP70, TCF3, TERT, TGIF1, TMEM132A, TMEM278, TNFSF4, TP53I3, TRAPPC6A, TRIM45, TSACC, TXNDC16, UQCC2, UST, VWA1, ZDHHC14, ZNF318, ZNF502, ZNF592

Column: mmc7.xlsx-TableS6-Unnamed_265
Caption: We performed MEGENA on the transcriptomic data corresponding to each sex (Tables S5 and **S6**)  Table S6. Male ferrets: MEGENA network module composition, related to Figure 4
Genes (14): ADCY9, ALCAM, BLNK, DCTN1, GTF2F2, INKA1, IRAG2, LIG3, MS4A1, PLEKHA2, RAB4A, SDC4, SPOP, STAP1

Column: mmc7.xlsx-TableS6-Unnamed_266
Caption: We performed MEGENA on the transcriptomic data corresponding to each sex (Tables S5 and **S6**)  Table S6. Male ferrets: MEGENA network module composition, related to Figure 4
Genes (45): ADCK1, ALKBH3, ANTXR1, B3GNT5, BCL11A, BMP2, CD200, CD38, COBLL1, CSTF2, CUTC, DCTD, DHX35, ELOVL5, FCMR, FZD2, HAAO, IMPA2, IRF8, KCNQ5, KCTD1, KLHL20, LRCH1, MARVELD2, MBD4, MSANTD4, MYO10, NCOA5, NEK8, NFE2L3, NKRF, PACRGL, POLR1E, PRR30, RASSF9, RNF122, SLC25A25, SLC38A11, TARS3, TEF, TMTC2, TNFRSF21, UTP6, ZNF133, ZNF385C

Column: mmc7.xlsx-TableS6-Unnamed_267
Caption: We performed MEGENA on the transcriptomic data corresponding to each sex (Tables S5 and **S6**)  Table S6. Male ferrets: MEGENA network module composition, related to Figure 4
Genes (12): ATP6V1G3, CCR3, CDK5R1, DHRS9, FCRL3, HRH4, LRRC3, PAFAH2, PSRC1, RAB44, SARDH, STX3

Column: mmc7.xlsx-TableS6-Unnamed_268
Caption: We performed MEGENA on the transcriptomic data corresponding to each sex (Tables S5 and **S6**)  Table S6. Male ferrets: MEGENA network module composition, related to Figure 4
Genes (50): ABL1, ADGRA3, AGFG2, BAMBI, BCAS1, CCDC102A, CCL5, CDON, CFAP54, CHCT1, CLDND2, CLSTN3, CUX2, DKKL1, DOK4, DRC1, FASLG, FXYD2, GNLY, GPR55, GRPR, GZMA, GZMB, GZMH, GZMK, HAVCR2, HTRA1, IL2RB, KCNMA1, KLRD1, KLRF1, MFGE8, NKG7, NYAP1, PBX3, PODNL1, PRF1, PTPN4, RAB19, SAMD3, SDK2, SEPTIN12, SFTPB, SH2D2A, SIGLECL1, SLAMF7, SYTL2, TBKBP1, TBX21, UAP1

Column: mmc7.xlsx-TableS6-Unnamed_271
Caption: We performed MEGENA on the transcriptomic data corresponding to each sex (Tables S5 and **S6**)  Table S6. Male ferrets: MEGENA network module composition, related to Figure 4
Genes (10): AP1AR, CD34, CYP27B1, DECR1, NFX1, OTUD4, PTPMT1, RAD50, TPST2, USP42

Column: mmc7.xlsx-TableS6-Unnamed_272
Caption: We performed MEGENA on the transcriptomic data corresponding to each sex (Tables S5 and **S6**)  Table S6. Male ferrets: MEGENA network module composition, related to Figure 4
Genes (20): ARL6IP4, CATSPER3, CHGB, DERA, GDI2, GSTO1, LPL, MNAT1, MRPL35, PLAA, PMM1, PSMD5, RFC3, SIGMAR1, SLC25A3, SMAP1, SPEN, TMEM237, ZNF213, ZNF234

Column: mmc7.xlsx-TableS6-Unnamed_274
Caption: We performed MEGENA on the transcriptomic data corresponding to each sex (Tables S5 and **S6**)  Table S6. Male ferrets: MEGENA network module composition, related to Figure 4
Genes (46): AFF4, AKAP10, ARID4B, ASXL2, ATP10D, BICRAL, CCNT1, CDK12, CNOT1, CNOT6L, CSNK2B, DCAF1, DDX41, DDX6, EIF4E2, ERO1B, HECTD1, KDM3B, KIDINS220, KLHL24, LYSMD3, MED13, MSL2, MTMR9, NELFE, OTUB1, PAN3, PTBP3, RBL2, RC3H1, RPRD2, RSBN1L, RSF1, SAP18, SLC25A5, SMAD4, SMURF2, SON, TAOK1, TMX4, TRAPPC2L, TSTD2, UBR1, WDR48, ZBTB33, ZC3H11A

Column: mmc7.xlsx-TableS6-Unnamed_275
Caption: We performed MEGENA on the transcriptomic data corresponding to each sex (Tables S5 and **S6**)  Table S6. Male ferrets: MEGENA network module composition, related to Figure 4
Genes (12): ARL5B, CDK5, CDT1, DCP1A, KBTBD4, KIAA0232, KPNA6, MPP1, NAA10, TMEM97, XRN1, ZNF200

Column: mmc7.xlsx-TableS6-Unnamed_276
Caption: We performed MEGENA on the transcriptomic data corresponding to each sex (Tables S5 and **S6**)  Table S6. Male ferrets: MEGENA network module composition, related to Figure 4
Genes (11): DUSP16, EID2B, GARRE1, GPCPD1, HYCC2, NCOA3, PAQR3, PDPK1, RNF38, TNKS, WNK1

Column: mmc7.xlsx-TableS6-Unnamed_277
Caption: We performed MEGENA on the transcriptomic data corresponding to each sex (Tables S5 and **S6**)  Table S6. Male ferrets: MEGENA network module composition, related to Figure 4
Genes (69): ADAM19, ADAR, ADAT1, ANKFY1, ATP13A1, CAPN10, CCL8, CDHR5, CGAS, CHRNB1, CSPG5, DTX3L, DYNC1H1, GDA, GPATCH11, HECTD3, HELZ2, HERC5, HERC6, HSH2D, IDO1, IFI44, IFI44L, IFIT2, IFIT3, IRF7, IRF9, ISG15, ITGA10, KCNAB2, KHNYN, LIPT2, MX2, NLRC5, NMI, NPR1, OAS1, OAS3, PANX1, PARP9, PML, PRPF3, RNF213, RSAD2, RTP3, RTP4, SAMD9L, SCARB2, SIDT2, SIMC1, SOCS1, STAT1, STAT2, STAT5A, TMEM229B, TRIM21, TRIM22, TRIM25, TRNAU1AP, TSC22D2, TTC31, VDR, WDR37, WDR55, ZBP1, ZNF23, ZNF597, ZNFX1, ZSWIM4

Column: mmc7.xlsx-TableS6-Unnamed_278
Caption: We performed MEGENA on the transcriptomic data corresponding to each sex (Tables S5 and **S6**)  Table S6. Male ferrets: MEGENA network module composition, related to Figure 4
Genes (45): ACACA, ALDH6A1, API5, BRCC3, CBLB, CCDC6, CCDC62, CCSAP, CNOT9, CPSF6, CSTF2T, DHX33, FER1L5, FIP1L1, FOXO1, GATB, HLCS, HORMAD1, KAT6B, KDM2B, KIAA1549, KLHL11, LANCL1, MAN2A2, MKRN2, MTOR, NAPEPLD, NEK9, POLR3B, RNF150, SBK1, SLC38A1, SLC7A1, SLC7A6, SLC9A7, SMARCC1, SPTBN1, ST6GAL1, TANGO6, TIGD1, TMEM44, TNPO3, TRAPPC3, TUBGCP3, WFIKKN1

Column: mmc7.xlsx-TableS6-Unnamed_279
Caption: We performed MEGENA on the transcriptomic data corresponding to each sex (Tables S5 and **S6**)  Table S6. Male ferrets: MEGENA network module composition, related to Figure 4
Genes (176): ABCC5, ACHE, AGPAT2, AGTRAP, AKAP9, ANAPC1, ANXA11, ANXA3, AP1M1, ARHGEF6, ARL10, ARPC4, ARRDC2, ASRGL1, ATL2, ATP13A2, ATP6AP1, ATP6V0C, BAIAP2L1, BCL3, BIN3, CA5B, CARF, CC2D1B, CCDC120, CCDC150, CD59, CEP128, CEP162, CEP89, CHCHD7, CHD1L, CHI3L1, CIB2, CLN8, COTL1, CYBA, CYBC1, DCST2, DDX46, DDX52, DGCR8, DHX29, DNAJC2, DTX2, DZANK1, EDEM2, EFHD2, EFR3B, EHD1, EI24, EIF2B5, EIF4EBP1, EIPR1, ELP1, ERGIC3, ERI2, FGR, FPGS, G0S2, GAA, GALNT11, GET1, GGH, GLIPR2, GNB2, GRN, GTF2I, HEATR6, HEMK2, HMG20A, HSPA9, HTATIP2, ITGB2, KCNQ1, KICS2, KLHL36, LAMTOR5, LEPROTL1, LITAF, LMNTD2, LPCAT3, LRCH3, LRP5, LSM10, MAP2K2, MAPK14, MAPKAPK5, MBOAT7, MBTPS1, MED16, METRNL, MISP, MSH2, MTFMT, NDRG3, NDUFAF5, NFAM1, NIPA1, NOAZFP, NOP9, NUDT13, OS9, PATJ, PCM1, PCMT1, PEG3, PGAP2, PIGC, PLEKHN1, PLIN3, PPT1, PRDM4, PRKDC, PRSS53, PTPDC1, PUM1, RAB22A, RARA, RARS2, RBBP7, RBFOX2, RELT, RHOC, RHOG, RIOX2, RPS6KC1, RRAGB, SELP, SEPSECS, SETD4, SETX, SFXN4, SH3BGRL3, SLC25A27, SLC2A6, SLC35A2, SLC9A6, SMPDL3A, SMS, SNAPC3, SOCS3, SPECC1L, SPI1, SRBD1, SRRD, STK32C, TAF12, TCIRG1, TERF2, TLE3, TLR3, TMEM62, TOR4A, TRADD, TREM2, TRIOBP, TRPC1, TTC21B, TTYH3, TXLNG, UPP1, URB2, URGCP, VPS16, WRN, XPO4, ZBTB7B, ZCCHC4, ZMYM4, ZNF154, ZNF331, ZNF467, ZNF554, ZNF577, ZNF829

Column: mmc7.xlsx-TableS6-Unnamed_280
Caption: We performed MEGENA on the transcriptomic data corresponding to each sex (Tables S5 and **S6**)  Table S6. Male ferrets: MEGENA network module composition, related to Figure 4
Genes (22): ARHGAP27, CCRL2, CPSF3, DERL1, EPS8L1, FHL3, FPGT, GEMIN6, GOLM2, HSF4, INTS13, NFKBIA, NTAQ1, NUDT3, NUP133, PRKX, RDX, RGS3, RNASE6, STARD4, VASP, WDR20

Column: mmc7.xlsx-TableS6-Unnamed_281
Caption: We performed MEGENA on the transcriptomic data corresponding to each sex (Tables S5 and **S6**)  Table S6. Male ferrets: MEGENA network module composition, related to Figure 4
Genes (14): BLVRB, BTRC, CNPPD1, CTSE, DNAJB2, GCAT, HEBP1, IFRD2, MIMS2, NME4, PHOSPHO1, RAB3IL1, UBXN6, ZFAND2B

Column: mmc7.xlsx-TableS6-Unnamed_282
Caption: We performed MEGENA on the transcriptomic data corresponding to each sex (Tables S5 and **S6**)  Table S6. Male ferrets: MEGENA network module composition, related to Figure 4
Genes (52): ACSL3, ADSL, AGFG1, AKIRIN2, ALKBH8, AQP9, ARG2, ATP6AP2, AZIN1, BCL2L15, CHRM3, CLN6, CRKL, CYTIP, EFCAB14, ELL2, ETS2, FOSL2, FXN, GLYCTK, GPAT4, IFT38, IL18RAP, IL1RAP, IRAK3, IRAK4, JUN, KIF1C, LARS2, NDFIP2, PDHA1, PDK3, POLR1G, PPP4R1, PSTK, RAB27A, RABGAP1, RASA2, RNF135, RPL3L, SEC23B, SGMS1, SPIDR, TBL3, THNSL2, TMEM183A, TMLHE, UIMC1, UTP15, WTAP, XDH, ZFAND5

Column: mmc7.xlsx-TableS6-Unnamed_283
Caption: We performed MEGENA on the transcriptomic data corresponding to each sex (Tables S5 and **S6**)  Table S6. Male ferrets: MEGENA network module composition, related to Figure 4
Genes (73): AASDHPPT, AATF, ABT1, ACP5, AVL9, CCT4, CHCHD6, DCTN3, DMAC1, DNAJC21, DYNC1LI2, EEF1B2, EEF1G, EIF3D, EIF4A3, GDPGP1, HDDC3, HDHD3, HNRNPA0, HSPA4, IGBP1, ILF2, IRAK2, IRF2BP1, ISOC1, KLC3, LSM4, MBD5, METAP1, MOB2, MRPL45, NARS2, NDUFC1, NOP53, NPM3, NUDC, NXT1, PAQR8, PARK7, PCK2, PDCD5, PHB2, PKNOX1, PPP1R8, PTRH2, RPL10A, RPL13A, RPL15, RPL23, RPL26, RPL3, RPL32, RPS16, RPS18, RPS3, RWDD2B, SERGEF, SMARCB1, SMIM26, SNRPN, SRARP, SSBP1, SUPT3H, SURF1, TOMM7, TRMT112, TSR2, TSR3, VMA12, XRCC2, ZNF653, ZNF71, ZNHIT3

Column: mmc7.xlsx-TableS6-Unnamed_284
Caption: We performed MEGENA on the transcriptomic data corresponding to each sex (Tables S5 and **S6**)  Table S6. Male ferrets: MEGENA network module composition, related to Figure 4
Genes (67): ABTB1, ACKR5, ACTG1, ADI1, AKAP6, ARHGAP25, ATP2C2, BCAM, CASR, CBLC, CCN2, CD151, CD36, CD55, CD9, CDC42BPB, CFL1, CLEC9A, COL4A2, CST3, CUX1, DRD2, ENG, EXOC2, F2RL3, FAT1, FBXO6, FHL1, GCHFR, GJA5, GM2A, GP1BA, GP1BB, GPD1L, GPRC5B, GRID2IP, HAPLN1, HK1, IQCK, LRRC8B, MAD2L2, METTL8, NFYA, NIBAN2, NPAS4, NR1D1, NT5C3B, PDGFD, PKP2, PLA2G5, PPBP, PTGIR, PTGR1, RILPL2, S100A6, SDF4, SERPINH1, SH3KBP1, SLCO2A1, SLITRK6, SOD3, SORT1, ST6GALNAC6, STYK1, TMEM11, TMEM218, TREML1

Column: mmc7.xlsx-TableS6-Unnamed_285
Caption: We performed MEGENA on the transcriptomic data corresponding to each sex (Tables S5 and **S6**)  Table S6. Male ferrets: MEGENA network module composition, related to Figure 4
Genes (59): AKAP12, ARHGAP18, ARHGEF28, BNIP1, CALD1, CCDC158, CDC42BPA, CDK18, CGNL1, CHCHD10, CRACD, DSTN, EBPL, ECM1, EGF, ETNK2, ETV5, FBLN1, FMN1, GUCY1A1, IRAG1, ITGA6, KCNAB1, KCNJ5, KRT78, LIMA1, LIMS1, LRRFIP2, MAPK6, MPDZ, MPL, MTFR1, MTMR10, NCK2, NHERF4, NKD1, P2RY12, PDE5A, PDHX, PHLDB2, RAB27B, RGS18, RGS6, RORB, SEC14L5, SLC22A23, SLC30A9, SPIRE1, STON2, STX18, SUSD1, TACC1, TIMP3, TMEM40, TRPM1, UBE3C, VCL, VPREB3, ZDHHC2

Column: mmc7.xlsx-TableS6-Unnamed_286
Caption: We performed MEGENA on the transcriptomic data corresponding to each sex (Tables S5 and **S6**)  Table S6. Male ferrets: MEGENA network module composition, related to Figure 4
Genes (128): ABCD1, ACP6, ADPRM, APOBR, ARFRP1, ARHGEF2, ARL11, ARMC10, ATP6V0E2, ATPAF1, BDH2, BIRC3, BYSL, C5orf63, CABLES1, CAMLG, CCND3, CCNY, CDC37, CDKN1A, CRLS1, CSRNP1, CTSB, DHX40, DHX9, DOCK8, DZIP3, ECD, EOGT, FADD, FAM131A, FAN1, FAS, FBRS, FCER1G, FKBP15, FLOT1, GAB2, GCA, GDPD1, HLX, HSD17B1, IFNLR1, IFT54, IGFBP7, IL17RB, IMMT, INTS10, IP6K1, IQCC, IQGAP2, JUNB, KDSR, KEAP1, KLHL25, KXD1, LAMP1, LAT2, LCP2, LETMD1, LPXN, MAEA, MAFF, MAPRE3, MARCKSL1, MISO1, MRPS9, MYH11, NAGLU, NAMPT, NCF1, NDE1, NPHP1, NPRL3, NUP54, OCIAD2, ORC3, ORC5, OSCP1, PCBP1, PCOLCE2, PDZD2, PHF21A, PLA2G12A, PLEKHO1, POGLUT2, PPP1R7, PRKCD, PRMT9, PTK2B, PWWP2B, RAB23, RAB28, RAB5C, RAC2, RAD51D, RBPMS, RINL, RNF125, SAXO6, SCARB1, SCNN1A, SEMA7A, SEPTIN8, SH3BP2, SHC1, SLC35D1, SLC35F6, SMPD3, SPSB1, STRIP1, STX11, SVEP1, TBC1D13, THYN1, TIRAP, TMEM38B, TNFAIP2, TNFRSF14, TNFRSF1A, TRIM37, TUBB6, TVP23A, UNC93B1, USP35, VPS26C, ZNF613, ZNF710

Column: mmc7.xlsx-TableS6-Unnamed_287
Caption: We performed MEGENA on the transcriptomic data corresponding to each sex (Tables S5 and **S6**)  Table S6. Male ferrets: MEGENA network module composition, related to Figure 4
Genes (48): ACTR1A, ANKRD65, AP1B1, ARHGAP17, ARPC5L, ARPP21, ATP2B3, BCL7A, BCO2, BLK, CCM2L, CD19, CD22, CIITA, COL6A3, DHX32, EAF2, ELL3, EPO, FBLN5, FCRL1, GAB1, GLIPR1L2, HEYL, HLA-DRA, IL21R, JADE3, MAPK8IP2, MPPED2, MYB, NKPD1, PCGF2, PEA15, POU2AF1, PPARA, PXDN, RAG1, RNF215, RPH3A, SH3BP5, SHMT2, SLC15A2, SWAP70, TERT, TXNDC16, ZDHHC14, ZNF318, ZNF502

Column: mmc7.xlsx-TableS6-Unnamed_288
Caption: We performed MEGENA on the transcriptomic data corresponding to each sex (Tables S5 and **S6**)  Table S6. Male ferrets: MEGENA network module composition, related to Figure 4
Genes (26): ACACB, ANKAR, B3GNT7, BEGAIN, C14orf93, CBX2, CCR6, CLEC17A, CXCR5, DUT, GPC2, GRB7, HIP1R, LSR, MRPL34, NAGA, NR2F6, PAK4, PORCN, SELENBP1, SFRP5, SLX4, ST14, TGIF1, TMEM132A, TNFSF4

Column: mmc7.xlsx-TableS6-Unnamed_289
Caption: We performed MEGENA on the transcriptomic data corresponding to each sex (Tables S5 and **S6**)  Table S6. Male ferrets: MEGENA network module composition, related to Figure 4
Genes (24): ASB13, CTSH, DNASE1, ERCC2, ICA1, IDNK, IFITM5, MAB21L1, MAGEH1, MKS1, NOPCHAP1, NOXA1, OGG1, PBXIP1, PROX1, RASD1, SPATA24, TCF3, TMEM278, TRAPPC6A, TRIM45, TSACC, VWA1, ZNF592

Column: mmc7.xlsx-TableS6-Unnamed_290
Caption: We performed MEGENA on the transcriptomic data corresponding to each sex (Tables S5 and **S6**)  Table S6. Male ferrets: MEGENA network module composition, related to Figure 4
Genes (14): CCL8, GDA, IDO1, IFI44, IFI44L, IRF7, NLRC5, OAS1, OAS3, PML, SOCS1, STAT1, STAT2, TRIM25

Column: mmc7.xlsx-TableS6-Unnamed_291
Caption: We performed MEGENA on the transcriptomic data corresponding to each sex (Tables S5 and **S6**)  Table S6. Male ferrets: MEGENA network module composition, related to Figure 4
Genes (134): ABCC5, ACHE, AGPAT2, AGTRAP, AKAP9, ANAPC1, ANXA11, ANXA3, ARHGEF6, ARL10, ARPC4, ASRGL1, ATL2, ATP6AP1, ATP6V0C, BCL3, BIN3, CA5B, CARF, CC2D1B, CCDC150, CD59, CEP162, CEP89, CHD1L, CHI3L1, CLN8, COTL1, CYBA, DDX46, DGCR8, DNAJC2, DZANK1, EDEM2, EFHD2, EFR3B, EHD1, EIF2B5, EIF4EBP1, EIPR1, ELP1, ERGIC3, ERI2, FGR, FPGS, G0S2, GGH, GLIPR2, GNB2, GRN, GTF2I, HEATR6, HMG20A, HTATIP2, ITGB2, KCNQ1, LAMTOR5, LEPROTL1, LITAF, LMNTD2, LPCAT3, LRP5, MAP2K2, MAPK14, MAPKAPK5, MBOAT7, MBTPS1, METRNL, MISP, MSH2, MTFMT, NDRG3, NFAM1, NIPA1, NOP9, NUDT13, OS9, PATJ, PCM1, PCMT1, PGAP2, PIGC, PLEKHN1, PLIN3, PPT1, PRDM4, PRKDC, PTPDC1, PUM1, RAB22A, RARA, RARS2, RBBP7, RBFOX2, RELT, RHOC, RHOG, RPS6KC1, RRAGB, SELP, SEPSECS, SETX, SFXN4, SLC2A6, SLC35A2, SMPDL3A, SMS, SNAPC3, SOCS3, SRRD, STK32C, TAF12, TCIRG1, TERF2, TLE3, TLR3, TMEM62, TREM2, TRIOBP, TRPC1, TTC21B, TTYH3, TXLNG, UPP1, URB2, URGCP, VPS16, WRN, ZCCHC4, ZMYM4, ZNF154, ZNF331, ZNF554, ZNF829

Column: mmc7.xlsx-TableS6-Unnamed_292
Caption: We performed MEGENA on the transcriptomic data corresponding to each sex (Tables S5 and **S6**)  Table S6. Male ferrets: MEGENA network module composition, related to Figure 4
Genes (61): AASDHPPT, ABT1, ACP5, AVL9, CCT4, CHCHD6, DNAJC21, DYNC1LI2, EEF1G, EIF3D, EIF4A3, GDPGP1, HDDC3, HDHD3, HNRNPA0, HSPA4, ILF2, IRAK2, IRF2BP1, ISOC1, KLC3, LSM4, MBD5, MOB2, MRPL45, NARS2, NOP53, NPM3, NUDC, NXT1, PAQR8, PARK7, PCK2, PDCD5, PHB2, PKNOX1, PPP1R8, PTRH2, RPL10A, RPL13A, RPL15, RPL3, RPL32, RPS16, RPS18, RPS3, RWDD2B, SERGEF, SMARCB1, SMIM26, SSBP1, SUPT3H, SURF1, TRMT112, TSR2, TSR3, VMA12, XRCC2, ZNF653, ZNF71, ZNHIT3

Column: mmc7.xlsx-TableS6-Unnamed_293
Caption: We performed MEGENA on the transcriptomic data corresponding to each sex (Tables S5 and **S6**)  Table S6. Male ferrets: MEGENA network module composition, related to Figure 4
Genes (81): ABCD1, ADPRM, APOBR, ARHGEF2, ARL11, ARMC10, ATP6V0E2, ATPAF1, BDH2, BIRC3, BYSL, C5orf63, CABLES1, CAMLG, CCND3, CCNY, CDC37, CSRNP1, CTSB, DOCK8, DZIP3, FAS, FBRS, FCER1G, FKBP15, FLOT1, GDPD1, HLX, HSD17B1, IFNLR1, IFT54, IL17RB, IMMT, INTS10, IP6K1, IQCC, JUNB, KDSR, KEAP1, KLHL25, LAMP1, LAT2, LCP2, LETMD1, MAPRE3, MISO1, NAGLU, NCF1, NPHP1, NUP54, ORC3, ORC5, OSCP1, PCBP1, PCOLCE2, PLA2G12A, PPP1R7, PRKCD, PRMT9, PTK2B, PWWP2B, RAB28, RAB5C, RAC2, RAD51D, RBPMS, RINL, SAXO6, SCARB1, SCNN1A, SH3BP2, SHC1, SMPD3, STX11, THYN1, TNFRSF14, TUBB6, UNC93B1, USP35, VPS26C, ZNF710

Column: mmc3.xlsx-TableS2-Table_S2_Male_ferrets_Differentially_expression_genes_Related_to_Figure_2
Caption: different sets of DEGs identified over time in females and males (Tables S1 and **S2**)  Table S2. Male ferrets: Differentially expression genes, related to Figure 2
Genes (705): ABHD2, ACOD1, ACOX2, ACP3, ACSF2, ACSS3, ADAMTS12, ADAP2, ADAR, ADGRF5, ADGRG6, ADORA2B, ADORA3, ADRA1B, AEN, AFF1, AGO2, AGRN, AHSP, AKAP7, ALAS2, ALDH1A1, ALDH7A1, ALPK1, AMOTL2, AMPH, ANGPTL1, ANGPTL6, ANKFY1, ANKRD22, ANPEP, ANXA3, AOAH, APOF, AQP9, ARAP2, ARCN1, ARHGAP26, ARHGAP29, ARID5A, ARL11, ARL14, ARL5B, ASPG, ATAD1, ATF3, ATP10A, ATP6V0A1, AXIN2, AXL, B3GNT2, B4GALT6, BAG3, BAHCC1, BAK1, BATF2, BATF3, BCL2L14, BDH2, BIRC3, BLOC1S6, BMPR1B, BTC, BTN1A1, C11orf52, C1QB, C1QC, C1RL, C21orf91, C3orf38, C9orf72, CABLES1, CACNA1A, CACNA1H, CACUL1, CAPN3, CAPNS1, CASP10, CCDC127, CCDC134, CCDC18, CCDC24, CCDC39, CCDC40, CCL2, CCL8, CCND3, CCNE1, CCNE2, CCR8, CD14, CD163, CD274, CD5L, CD81, CD86, CDA, CDH17, CDHR3, CDHR5, CDK17, CDKN1A, CDKN2AIP, CEBPB, CELF2, CFAP126, CFAP276, CFLAR, CGAS, CHAC1, CHAD, CHD1, CHI3L1, CHMP5, CHRNB1, CLDN1, CLDND1, CLEC1A, CLEC2A, CLEC2B, CLEC4G, CLEC7A, CLIC5, CLIP1, CLMP, CMPK2, CMTR1, CMTR2, CMYA5, CNOT8, CNP, CNTLN, COL21A1, COL5A2, COQ2, CORO2A, CPAMD8, CPEB3, CPEB4, CRACR2A, CREBRF, CSF3R, CSGALNACT2, CSPG5, CSRNP1, CTRL, CTSB, CTSO, CTSS, CXCL10, CXCL11, CXCL9, CYB5R1, CYB5R4, CYP11A1, CYP27B1, CYP2U1, CYTH4, DAAM2, DCBLD2, DDX60, DENND5A, DGKH, DGKI, DHRS11, DHX58, DMD, DOCK7, DOK4, DOP1B, DPEP1, DRAM1, DTNBP1, DTX3L, DUSP4, DUSP5, DYNC1I1, DYNLT1, E2F3, EBPL, EDAR, EEF1AKMT3, EFNB2, EHD1, EHD4, EIF2AK2, EIF6, ELANE, ELF1, ELMO2, ELMOD1, EML1, ENOSF1, ENPP4, ENTPD4, EPB41L2, EPB41L3, EPSTI1, EPX, ERAP1, ERAP2, ERBB3, ETNK1, ETV6, ETV7, EXT1, FAM13A, FAM184A, FAM234B, FAM3B, FAM78A, FAP, FAS, FCER1G, FCHSD2, FEM1C, FHAD1, FLOT1, FLVCR2, FMNL2, FMR1, FSTL3, GAB2, GADD45B, GAS6, GBP1, GCA, GCH1, GCNT3, GDA, GEM, GGH, GJA5, GLRX, GNB4, GNS, GPC1, GPD2, GPR141, GPR31, GPR33, GPR68, GPT2, GSE1, GTF2B, HACD1, HACD4, HCAR1, HCK, HELZ2, HEPACAM2, HERC5, HERC6, HES4, HLTF, HLX, HMCN1, HOXB4, HPN, HPS3, HSD17B1, HSH2D, HSPH1, ICAM1, IDO1, IDO2, IER3, IFI44, IFI44L, IFIH1, IFIT2, IFIT3, IFIT5, IGF1, IGFBP4, IGSF3, IGSF6, IL13RA1, IL15, IL18RAP, IL1RAP, IL1RN, IL23A, IL27, IL4I1, IL6, ING2, INSL6, IPCEF1, IQCE, IRF1, IRF2, IRF6, IRF7, IRF9, IRS1, ISG15, ISG20, ISLR, ITGA10, ITGAM, ITIH2, ITPRID2, ITSN1, JAK2, JUNB, KALRN, KAT2A, KCNE3, KCNJ11, KCNJ2, KCNMB4, KEAP1, KIAA1549, KIF1A, KIF26A, KLF6, KLHL25, KYNU, L1CAM, L3MBTL4, LAMA1, LAMP1, LAMP3, LAP3, LARGE1, LGALS3BP, LGALS8, LIF, LIMCH1, LIMK2, LIN7A, LIPE, LIPT2, LRP10, LRRN4, LTA4H, LTBR, LTC4S, LTF, LURAP1, LY6E, LY86, LY96, LYN, MAB21L3, MAFB, MAFF, MAGI3, MAL, MAP3K8, MAPT, MARF1, MCL1, MCTP2, ME1, MEF2A, METTL1, MGAT2, MILR1, MISO1, MLC1, MOB3B, MORC3, MOV10, MPST, MPZL2, MRAP2, MSN, MSR1, MSRB2, MX1, MX2, MXD1, MXD3, MYD88, MYH11, N4BP1, NAMPT, NAP1L5, NCF1, NCMAP, NDE1, NELL2, NEURL3, NFKBIE, NIPAL4, NKX3-1, NLRC5, NMB, NMI, NOTCH3, NPR1, NPRL3, NRP2, NT5C3A, NUAK1, NUCB1, NUDT12, NUP205, OAS1, OAS2, OAS3, OASL, OCRL, OLFM1, OLR1, OR51E2, ORC6, OSBP2, OSBPL6, OSCP1, OSM, OVGP1, OXCT1, P2RY1, P2RY11, P2RY13, P2RY14, P2RY6, PADI2, PAK1, PANX1, PAPSS2, PARM1, PARP11, PARP12, PARP14, PARP15, PARP9, PCNX1, PCSK1N, PDCD1LG2, PDE3A, PDE4B, PDGFB, PDGFRB, PDZD2, PDZK1IP1, PEX11B, PGM1, PGM2L1, PHF11, PHOSPHO1, PHTF1, PIK3AP1, PLEKHG6, PLOD3, PLSCR1, PLSCR3, PLSCR4, PLSCR5, PM20D2, PMFBP1, PML, PNPT1, POPDC2, PPM1N, PPP1R3B, PRDM1, PRRC2B, PRSS57, PRUNE2, PSD2, PSEN2, PSMA6, PSMB10, PSMB8, PSMB9, PSME2, PTCH2, PTGER2, PTGS2, PTK2, PTK2B, PTPN1, PTPRO, PWWP2B, PYCARD, RAB32, RAB36, RAB7A, RAB8A, RAD52, RAPGEFL1, RARB, RASD1, RASGEF1A, RASL11A, RASSF4, RBBP6, RBM43, RBM47, RBP7, RBPMS, RERE, RET, RFT1, RGS1, RGS2, RHEBL1, RICTOR, RIGI, RIMOC1, RIN2, RIPK1, RIPK2, RIPOR3, RNF138, RNF139, RNF213, RNF24, RSAD2, RTN4RL1, RTP4, S100A16, SACK1A, SAMD3, SAMD4A, SAMD9L, SAMHD1, SASS6, SAT1, SAXO4, SBNO2, SBSN, SCARB1, SCARB2, SCLT1, SCN9A, SDC1, SDK1, SELL, SEMA3C, SEMA7A, SENP8, SERPING1, SESTD1, SFMBT1, SGMS2, SGTB, SH3BGRL, SH3BP2, SHFL, SHISA5, SIDT2, SIGLEC1, SLAMF8, SLC10A6, SLC11A1, SLC13A3, SLC15A3, SLC16A6, SLC18A2, SLC22A15, SLC22A23, SLC22A7, SLC25A29, SLC25A37, SLC25A48, SLC29A4, SLC31A1, SLC31A2, SLC35B2, SLC35F6, SLC6A12, SLC6A3, SLC8A1, SMAD1, SMAD6, SMC2, SMPD3, SMPDL3A, SMTNL1, SNX10, SNX6, SNX7, SOCS1, SOX8, SP100, SPART, SPATS2L, SPRY1, ST6GALNAC1, STARD13, STAT1, STAT2, STAT3, STK3, STOML1, STRIP2, STX11, STX12, STX17, SULF1, SVEP1, TAB3, TAGLN, TAP1, TAPBP, TASL, TBC1D16, TBC1D2B, TBK1, TCAF1, TCF4, TCIRG1, TDRD7, TENM3, TENT2, TENT4A, TENT5A, TENT5C, TERF2IP, TET2, TFEC, THY1, TIAM2, TIFA, TIFAB, TJP1, TLCD1, TLR2, TLR4, TLR7, TLR8, TMBIM1, TMC5, TMCC3, TMED8, TMEM106A, TMEM116, TMEM140, TMEM255A, TMEM268, TMEM37, TMEM38A, TMPRSS2, TNFAIP2, TNFAIP6, TNFRSF1A, TNFRSF1B, TNFSF10, TNFSF13B, TNFSF15, TNIP1, TNIP3, TOR3A, TPPP, TRAFD1, TRANK1, TREM2, TREX1, TRIM10, TRIM14, TRIM21, TRIM22, TRIM25, TRIM38, TRIM56, TRIM63, TRMO, TRPM5, TSPAN2, TTC31, TTLL6, TTLL8, TUBB6, TXLNB, UBA7, UBE2A, UBE2L6, UGCG, UNC45B, UPP1, USF1, USP25, USP35, VAMP5, VAPA, VASH2, VCAM1, VCPIP1, VTA1, VWA5A, VWA5B2, WARS1, WDFY3, WLS, WSCD2, XIAP, YAF2, YDJC, ZBTB16, ZBTB47, ZC3H12C, ZC3HAV1, ZCCHC2, ZFAND4, ZFTA, ZNF597, ZNF710, ZNFX1, ZSWIM4, ZSWIM7
